Paper: PMC6642415
Gene lists read by software from the paper's tables and supplementary files (Rummagene). Names were converted to human gene symbols, whatever the organism studied; row order is not kept.

Column: mmc2.xlsx-Proteins-Symbol
Caption: Supplementary Table S2Statistical (Mann Whitney) and quantification (HPL/AF-MSCs fold change >1.5) analysis of the proteomics data
Genes (513): A1BG, A2M, ACLY, ACTA1, ACTB, ACTN1, ACTN2, ACTN4, ACTR2, ADAMTS1, ADAMTSL1, ADH5, AEBP1, AFP, AGA, AGRN, AHCY, AHSG, ALB, ALCAM, ALDOA, ALDOC, ANGPT1, ANGPTL2, ANPEP, ANTXR1, ANXA1, ANXA2, ANXA5, AP2B1, APOD, APP, ARCN1, ARPC1B, ARPC2, ARPC4, ARSA, ASAH1, ATP5F1A, ATP5F1B, ATRN, AXL, AZGP1, B2M, B4GALT1, B4GAT1, BGN, BLMH, BMP1, BTD, C1R, C1S, C3, C4A, CALD1, CALR, CALU, CAP1, CAPG, CAPZB, CAVIN1, CCBE1, CCDC80, CCN2, CCT3, CCT4, CCT6A, CCT8, CD109, CD248, CD44, CD63, CD70, CDH11, CDH2, CDSN, CFH, CFHR1, CFI, CFL1, CFL2, CKM, CLEC11A, CLIC1, CLIC4, CLN5, CLSTN1, CLSTN2, CLU, CNTN3, COL11A1, COL12A1, COL15A1, COL16A1, COL18A1, COL1A1, COL1A2, COL2A1, COL3A1, COL4A1, COL4A2, COL4A5, COL5A1, COL5A2, COL6A1, COL6A2, COL6A3, COL7A1, COL8A1, CORO1C, CPE, CPNE3, CPQ, CPXM2, CPZ, CSPG4, CSRP1, CST3, CSTA, CTBS, CTHRC1, CTSA, CTSB, CTSC, CTSD, CTSF, CTSK, CTSL, CTSZ, DAG1, DCN, DEFA1, DKK1, DKK3, DLD, DNASE2, DPP7, DPT, DPYSL2, DPYSL3, DSC1, DSG1, DSP, DSTN, ECM1, EDIL3, EEF1A2, EEF1G, EEF2, EFEMP1, EFEMP2, EIF4A1, EMILIN1, ENO1, ENPP2, EXT1, EXT2, F10, F2, FABP5, FAH, FBLN1, FBLN5, FBN1, FBN2, FH, FKBP10, FKBP9, FLG2, FLNA, FLNB, FLNC, FLRT2, FLT1, FMOD, FN1, FRMPD1, FRZB, FSCN1, FSIP2, FSTL1, FUCA1, FUCA2, G6PD, GALNT10, GALNT2, GALNT5, GALNT6, GANAB, GAPDH, GAS6, GBA1, GDF15, GDI2, GGH, GLB1, GM2A, GNAI2, GNB1, GNB2, GNPTG, GNS, GPC1, GPI, GPNMB, GREM1, GREM2, GRN, GSN, GSR, GSTP1, GSTT1, H2AC7, H2AX, H2BC13, H3C15, H4C1, HAPLN1, HAPLN3, HBA1, HBG1, HERC5, HEXA, HEXB, HLA-A, HNRNPA1, HNRNPA1L2, HNRNPA2B1, HNRNPCL3, HNRNPD, HNRNPK, HRNR, HSP90AA1, HSP90AB1, HSP90B1, HSPA13, HSPA1L, HSPA4, HSPA5, HSPA6, HSPA8, HSPA9, HSPB1, HSPG2, HTRA1, HYOU1, IDUA, IGFBP3, IGFBP4, IGFBP5, IGFBP7, ILF2, ILF3, INHBA, IQGAP1, ISLR, ITGB1, ITGBL1, ITIH2, ITIH4, JUP, KPLCE, KPNB1, KPRP, KRT1, KRT10, KRT13, KRT14, KRT15, KRT16, KRT2, KRT3, KRT40, KRT5, KRT6A, KRT6B, KRT6C, KRT73, KRT75, KRT77, KRT78, KRT79, KRT9, LAMA1, LAMB1, LAMC1, LAMP1, LAMP2, LASP1, LDHA, LDHAL6A, LDHB, LGALS1, LGALS3BP, LGMN, LMAN2, LMNA, LOX, LOXL1, LOXL2, LRP1, LRP8, LTBP2, LTBP3, LTF, LUM, MAMDC2, MAN2B1, MAN2B2, MANBA, MBTPS1, MDH2, MDK, MFAP2, MFAP4, MFGE8, MMP1, MMP14, MMP2, MRC2, MSN, MXRA5, MXRA8, MYDGF, MYH9, MYL6, NAGLU, NCCRP1, NEO1, NEU1, NFKBIA, NID1, NID2, NLGN2, NME1, NPC2, NPM1, NRP1, NT5E, NTM, NUCB1, NUCLEOLIN, OLFML3, OMD, P3H1, P4HB, PAFAH1B1, PAM, PAMR1, PAPPA, PATJ, PCBP1, PCOLCE, PDGFD, PDGFRB, PDIA3, PDIA4, PDIA6, PEBP1, PEPD, PFN1, PFN2, PGAM2, PGK1, PHGDH, PKM, PLA2G15, PLBD2, PLD3, PLEC, PLOD1, PLOD2, PLOD3, PLTP, PLXNB2, POSTN, POTEI, PPIA, PPIB, PPIC, PRCP, PRDX1, PRDX2, PRDX4, PRDX5, PRDX6, PRELP, PRKCSH, PROCR, PROS1, PRSS12, PRSS23, PRSS3, PSAP, PSAT1, PSG11, PSG4, PSG5, PSG8, PSG9, PSMA6, PSMB4, PSMB5, PSMB6, PTBP1, PTGDS, PTK7, PTPRK, PTX3, PVR, PXDN, PZP, QSOX1, RACK1, RAP1A, RCN1, RDX, RGMB, RNASET2, RPL22, RPLP0, RPSA, RRAS, S100A11, S100A8, SBSN, SCIN, SDCBP, SEMA3B, SEMA3C, SEMA3D, SEMA5A, SEMA7A, SERPINA7, SERPINB12, SERPINB6, SERPINC1, SERPINE1, SERPINE2, SERPINF1, SERPING1, SERPINH1, SGSH, SIAE, SLC1A5, SLC3A2, SMPD1, SNRPD3, SOD3, SPARC, SPOCK1, SPOCK3, SPON2, SRPX, SRPX2, SSC5D, STC2, SULF1, SVEP1, TAGLN, TAGLN2, TCP1, TFPI, TFRC, TGFB1, TGFB2, TGFBI, TGFBR3, TGM3, THBS1, THBS2, THBS3, THBS4, THY1, TIMP1, TIMP2, TIMP3, TKT, TLL2, TLN1, TNC, TPI1, TPP1, TREH, TRHDE, TUBA1B, TUBA1C, TUBA3E, TUBB, TUBB4B, TUFM, TXNDC5, TXNL1, TXNRD1, UBB, UBE3B, UCHL1, UGDH, VASN, VAT1, VCL, VCP, VDAC1, VDAC2, VIM, VIT, VTN, WDR1, WNT5A, XPNPEP1, YBX1, YWHAE, YWHAZ

Column: mmc2.xlsx-276_dif_expr_based_on_criteria-Symbol
Caption: Supplementary Table S2Statistical (Mann Whitney) and quantification (HPL/AF-MSCs fold change >1.5) analysis of the proteomics data
Genes (274): A2M, ACLY, ACTA1, ACTN2, ACTN4, ADAMTS1, ADAMTSL1, ADH5, AFP, AHCY, AHSG, ALCAM, ANGPT1, ANPEP, ANXA1, ANXA2, ANXA5, AP2B1, APOD, APP, ARCN1, ARPC1B, ARSA, ATP5F1A, ATP5F1B, AXL, B2M, B4GAT1, BMP1, C1R, C1S, C3, C4A, CALU, CAPG, CAVIN1, CCDC80, CCN2, CCT3, CCT6A, CD44, CD63, CDH2, CFH, CFHR1, CFI, CFL2, CLEC11A, CLSTN2, CLU, CNTN3, COL15A1, COL16A1, COL18A1, COL1A2, COL3A1, COL4A2, COL7A1, COL8A1, CORO1C, CPE, CPNE3, CPQ, CSPG4, CSRP1, CST3, CTSA, CTSB, CTSC, CTSD, CTSF, CTSK, DAG1, DCN, DKK3, DNASE2, DPP7, DPT, DPYSL3, DSC1, DSTN, ECM1, EDIL3, EEF1G, EEF2, EFEMP1, ENO1, ENPP2, EXT1, EXT2, F10, FABP5, FBLN5, FBN1, FBN2, FLNC, FLT1, FMOD, FRZB, FSCN1, FSTL1, GALNT10, GALNT2, GALNT6, GANAB, GAPDH, GBA1, GDF15, GDI2, GLB1, GM2A, GNB1, GNS, GPC1, GPI, GPNMB, GRN, GSN, GSTP1, H2AC7, H2AX, H2BC13, H3C15, H4C1, HBA1, HBG1, HEXA, HEXB, HLA-A, HNRNPA1, HNRNPCL3, HNRNPK, HSP90AB1, HSPA1L, HSPA5, HSPA9, HSPB1, IGFBP3, ISLR, ITGBL1, ITIH2, ITIH4, KRT10, KRT2, KRT6A, LAMA1, LAMB1, LAMC1, LAMP1, LAMP2, LASP1, LGALS1, LGALS3BP, LGMN, LMNA, LOX, LOXL1, LOXL2, LRP8, LTBP2, LTF, LUM, MAN2B1, MAN2B2, MBTPS1, MDH2, MDK, MFAP2, MFGE8, MMP1, MSN, MXRA5, MYL6, NAGLU, NEU1, NID1, NID2, NLGN2, NME1, NPC2, NPM1, NRP1, NTM, NUCLEOLIN, OMD, PAM, PAPPA, PATJ, PCBP1, PEBP1, PEPD, PFN2, PGAM2, PLBD2, PLD3, PLOD1, PLOD3, POTEI, PPIA, PPIB, PPIC, PRCP, PRDX6, PRELP, PRKCSH, PRSS23, PRSS3, PSAP, PSAT1, PSG11, PSG4, PSG5, PSG8, PSG9, PSMA6, PSMB4, PSMB5, PTGDS, PTK7, PTPRK, PTX3, PVR, PXDN, PZP, RCN1, RDX, RPL22, RPLP0, S100A11, SCIN, SEMA3C, SEMA3D, SERPINB6, SERPINC1, SERPINE1, SERPINE2, SERPINF1, SERPING1, SERPINH1, SGSH, SIAE, SPARC, SPOCK1, SPON2, SRPX, SRPX2, SSC5D, SULF1, TAGLN, TAGLN2, TFPI, TFRC, TGFB1, THBS1, THY1, TIMP1, TIMP2, TIMP3, TPP1, TREH, TRHDE, TXNRD1, UBE3B, UCHL1, VASN, VAT1, VCL, VDAC1, VIM, WDR1, WNT5A, YBX1, YWHAE, YWHAZ
